Paper: PMC10709381
Source: Rummagene, which extracts columns of genes from supplementary tables. Genes are given as human symbols even where the study used another organism, and not in the table's order.

Column: main.nxml--Type
Caption: in Fig. 1A–C, and the complete list of evaluation results can be seen in **Table 1**  Assessment of seven papillary thyroid carcinoma patient samples as measured in frequency x intensity of CD44v6 and EGFR expression, BRAF status and % positive cells for proliferation marker Ki67PapillaryPTC2PTC3PTC4PTC5PTC6PTC7
Genes (5): NCOA4, PCM1, PTCH2, TRIM24, TRIM33
